Paper: PMC6863080
Gene lists read by software from the paper's tables and supplementary files (Rummagene). Names were converted to human gene symbols, whatever the organism studied; row order is not kept.

Column: NIHMS1058936-supplement-Table_S3.xlsx-VCF-Unnamed_12
Caption: our analysis from the onset excluded EODGC-WES cases with pathogenic germline mutations in CDH1, TP5**3**
Genes (10): PIK3CA, ERBB3, ARID1A, TGFBR1, CDH1, TP53, KRAS, RHOA, MAP2K1, FBXW7

Column: NIHMS1058936-supplement-Table_S7.xlsx-Diffuse_tumors-Unnamed_1
Caption: 8 × 10−7 and P = .022, respectively; Figure 6B and Supplementary Figure 11A; **Supplementary Table 7**
Genes (26): KCTD1, PIK3CA, STAT1, HLA-B, KRAS, ZC3H18, TP53, BAP1, MAP2K1, TGFBR1, PTPDC1, TGFBR2, RHOA, ERBB3, FBXW7, TMEM216, SMAD2, ARID1A, PIGR, ZNF711, CDH1, KCTD7, ELF3, MUC6, PYGL, MMP19

Column: NIHMS1058936-supplement-Table_S7.xlsx-Intestinal_tumors-Unnamed_1
Caption: 8 × 10−7 and P = .022, respectively; Figure 6B and Supplementary Figure 11A; **Supplementary Table 7**
Genes (36): CDKN2A, RBM27, SCAI, ERI1, PZP, CASP8, MAP2K7, EML1, RUSC2, KRAS, EHMT2, CACNA1D, TTBK2, SMAD4, A2M, ZNG1A, TP53, AFF2, RNF43, LIPF, NUDT11, SYTL2, CSF3, DOCK2, GCN1, CDH2, RHOA, TAF1L, PIK3CA, WASF3, CTNNB1, CASC3, PTPRJ, APC, TMPRSS6, ARID1A
